Paper: PMC10002716
Source: Rummagene, which extracts columns of genes from supplementary tables. Genes are given as human symbols even where the study used another organism, and not in the table's order.

Column: nihpp-2023.03.01.530655v1.nxml--Antibody
Caption: with 2% FACS buffer with 50nM dasatinib and incubated with the remaining surface markers (**Table 3**)  Antibodies used for T cell phenotypingLive/DeadCD3CD4CD8CD28CD95CCR7PD1LAG3CTLA4TIGITGag GW9 tetramer
Genes (8): CCR7 CD28 CD4 CD8A CTLA4 FAS LAG3 TIGIT
